Paper: PMC551602
Gene lists read by software from the paper's tables and supplementary files (Rummagene). Names were converted to human gene symbols, whatever the organism studied; row order is not kept.

Column: 1471-2148-5-14.nxml--Unnamed_0
Caption: Results show the relaxin-like peptides are under varying selection pressures (table **3**)  Synonymous (dS) and nonsynonymous (dN) substitution rate estimates for all relaxin-like genes. Substitution rates were estimated using the Yang and Neilsen, 2000 method as implemented in yn00 in the PAML suite. Estimations were made using pairwise alignments of the nucleotide sequences of the B and A domains of human and chimpanzee or human and mouse genes. A dN/dS of 99 represents infinity and indicates that all substitutions detected are nonsynonymous, while na indicates that a dN/dS measurement is not possible as the sequences being compared are identical, or have only synonymous substitutionsRLN1RLN2RLN3INSL3INSL4INSL5INSL6INS
Genes (8): INS INSL3 INSL4 INSL5 INSL6 RLN1 RLN2 RLN3
